Paper: PMC6018760
Gene lists read by software from the paper's tables and supplementary files (Rummagene). Names were converted to human gene symbols, whatever the organism studied; row order is not kept.

Column: 41598_2018_Article_28039.nxml--Name
Caption: The enriched complexes were applied to a **1**  Euglena Complex I subunits identified by mass spectrometryunknownNDTB5NDTB12NDUFV1CAG1NDTB17NDUFA6NDTB2NDUFS2DnaJNDUFS1NDUFA9NDUFA12ADP/ATPGapC3NDUFS3CAG2NINDUFA13NDUFS8NDUFA5p18NDUFS6NDUFB10
Genes (13): NDUFS8 NDUFV1 NDUFS6 NDUFA12 NDUFA6 NDUFS3 NDUFS2 NDUFA5 NDUFA9 NDUFB10 NDUFA13 DNAJB6 NDUFS1
